Paper: PMC10806268 (part 31 of 167)
Source: Rummagene, which extracts columns of genes from supplementary tables. Genes are given as human symbols even where the study used another organism, and not in the table's order.

Column: mmc5.xlsx-h_all_v2022_1_Hs_symbols-Unnamed_98
Genes (1856): AATF, ABCA2, ABCA3, ABCA5, ABCC8, ABHD12B, ABHD2, ABHD6, ABL1, ABLIM3, ABRAXAS1, ABT1, ACACB, ACADL, ACAP1, ACAT1, ACE, ACER1, ACP3, ACR, ACSS2, ACTB, ACTG1, ACTL6B, ACTN2, ACTR8, ACVR1, ACVR1C, ADA2, ADAM15, ADAM17, ADAMTS1, ADAMTS15, ADAMTS18, ADAT2, ADCY4, ADCY9, ADD2, ADH1A, ADH5, ADIPOR1, ADORA1, ADORA2A, AGAP4, AGBL4, AGER, AGO3, AGRN, AGTR2, AHSG, AHSP, AIF1, AIFM1, AIFM2, AIFM3, AK3, AKT2, ALDH3B2, ALDOA, ALG2, ALK, ALOX12B, ALOX15B, AMBRA1, AMELX, ANAPC1, ANAPC13, ANAPC16, ANAPC7, ANG, ANGPT1, ANGPTL4, ANKRD1, ANKRD2, ANKRD27, ANO1, ANXA1, ANXA2, ANXA6, AOAH, AP1M1, AP2A1, AP2B1, AP4B1, APBB1, APOA1, APOA4, APOC2, APOE, APP, APPL2, ARAP1, ARB2A, ARC, ARCN1, ARF6, ARFGAP3, ARHGAP36, ARHGEF10, ARHGEF15, ARHGEF18, ARHGEF2, ARHGEF4, ARID5A, ARL2, ARL2BP, ARL3, ARL6IP5, ARL8A, ARNT, ARRB2, ARRDC1, ARX, ASAH2, ASAP3, ASCC3, ASF1A, ASIC2, ASNS, ASPM, ASXL3, ATF2, ATF4, ATG4D, ATG5, ATM, ATP13A2, ATP13A5, ATP1A1, ATP1A2, ATP1B3, ATP2A2, ATP2B1, ATP2B2, ATP2B3, ATP2B4, ATP2C1, ATP5F1B, ATP5MC3, ATP5PO, ATP6V1H, ATP7A, ATR, ATRAID, ATXN3L, AVPR1B, AXIN1, AXIN2, AXL, AZU1, B3GALT1, B3GNT8, B4GALT6, BACE2, BAG2, BANK1, BAP1, BAX, BAZ1B, BBS5, BBS7, BCHE, BCL10, BCL11B, BCL2, BCL2L1, BCL2L2, BCR, BDH2, BEND3, BICD2, BIRC3, BLM, BMAL1, BMP4, BMP8A, BNIP3, BOP1, BRAF, BRCA1, BRCA2, BRD7, BRD8, BSND, BST1, BTD, BTG2, BTN3A1, BTRC, C1GALT1C1, C1QBP, C1QTNF12, C1QTNF3, C2, C3AR1, C9, C9orf72, CA6, CABLES1, CABYR, CACNG5, CALB2, CALM2, CALM3, CAMK1, CAMK2D, CAMKK2, CAMLG, CAMP, CANT1, CANX, CAPN7, CAPN9, CAPNS1, CARD11, CARD8, CASK, CASP3, CASP6, CASQ2, CAT, CATSPER1, CAV1, CAVIN2, CBARP, CCBE1, CCDC6, CCDC69, CCDC85B, CCL21, CCL22, CCL23, CCL24, CCL25, CCL7, CCL8, CCN1, CCN2, CCN3, CCNB1, CCND1, CCNJL, CCR1, CCR2, CCR5, CCR6, CD177, CD1A, CD1D, CD200, CD200R1, CD22, CD28, CD300A, CD36, CD48, CD55, CD74, CDC20, CDC20B, CDC25A, CDC26, CDC42, CDK16, CDK8, CDKN1A, CDKN2C, CDR2, CEACAM4, CEACAM6, CELA2A, CELF1, CENATAC, CENPN, CENPS, CENPV, CEP120, CEP162, CER1, CETN2, CFAP206, CFAP276, CFAP53, CGA, CGNL1, CHAMP1, CHEK1, CHGA, CHI3L1, CHMP1B, CHMP3, CHMP4A, CHMP4B, CHP1, CHRM1, CHRNA1, CHRNA4, CHRNB2, CHST5, CITED1, CKAP5, CLASP1, CLASP2, CLCA1, CLCN3, CLCN5, CLDN22, CLDN3, CLEC12B, CLEC2D, CLIC1, CLIP3, CLK4, CLSTN1, CLSTN2, CLSTN3, CLTC, CMTM3, CNEP1R1, CNGB1, CNIH2, CNR2, CNTF, CNTN1, COG4, COL1A2, COL3A1, COL4A1, COL4A3, COL9A1, COP1, COPG2, COPS8, CORO1A, COX4I1, COX4I2, COX6B1, COX6C, CPB1, CPB2, CPN1, CPSF3, CRABP2, CRACD, CRACR2A, CREB1, CREB3L2, CRK, CRKL, CRY1, CRYZL2P-SEC16B, CSF1R, CSK, CSNK1D, CSNK1E, CSNK2A1, CSRP2, CST9, CT45A2, CTDNEP1, CTDP1, CTNNA2, CTNNB1, CTPS1, CTSF, CTSH, CTSZ, CX3CR1, CXCL10, CXCL14, CXCL2, CXCL6, CXCL8, CXCR5, CYBA, CYP1A1, CYP21A2, CYP26C1, CYP27A1, CYP2C9, CYP2U1, CYP4A11, CYP7A1, CYRIB, DAB1, DAB2IP, DACH2, DAG1, DAGLA, DAPK1, DAPK3, DBF4B, DBN1, DBNL, DCAF15, DCN, DCP1B, DCPS, DCTN1, DCX, DDN, DDX1, DDX10, DDX11, DEFA3, DEFB118, DEFB123, DENND10, DENND1A, DGAT1, DGAT2, DHX15, DHX8, DIO2, DIO3, DIS3, DKK1, DKK3, DKKL1, DLAT, DLG1, DLG4, DLL1, DLX2, DLX5, DMAP1, DMBT1, DMD, DNAAF19, DNAI4, DNAJA1, DNAJB11, DNAJC15, DNAJC19, DNAJC6, DNMT3A, DNMT3L, DOC2A, DOC2B, DOCK1, DOCK3, DOK6, DPF2, DPP10, DPP4, DPP9, DPYD, DRD1, DRD3, DSCAM, DTX1, DUS2, DUSP10, DUSP12, DUSP3, DUSP7, DUSP9, DUT, DVL2, DXO, DYNC1I2, DYNC1LI2, DYNC2H1, DYNC2LI1, DYNLT3, DYRK3, DZIP1L, EBI3, EDEM1, EDN1, EDN3, EDNRB, EEF1A1, EEF1AKMT2, EEF2K, EFCAB7, EFNA3, EFNA4, EGF, EGFL8, EGFLAM, EGFR, EGR1, EGR3, EIF2AK2, EIF2B1, EIF2D, EIF4E, EIF4EBP1, EIF4G1, EIF4G3, EIF5A, EIF5A2, ELANE, ELAVL4, ELF1, ELK1, ELMOD2, EME2, EML3, ENO4, ENPP4, ENTR1, EPHA2, EPHA4, EPHA6, EPHB1, EPHB2, EPO, ERBB4, ERN1, ESPN, ESR1, ESR2, ESRP1, ESRRG, ETFA, ETFB, ETFDH, ETS2, EVL, EXOC3L2, EXOC6, EXOC7, EXOSC6, EXPH5, EXT1, EXT2, EYA2, F13B, F2RL1, F3, F8A2, FABP1, FABP9, FAM170A, FAM3D, FAR2, FAS, FBF1, FBH1, FBN1, FBP1, FBXL2, FBXO17, FBXO2, FBXO32, FBXO5, FBXW11, FCER1G, FCGR2B, FCHO1, FCHO2, FCRL3, FDXACB1, FECH, FER, FES, FFAR4, FGB, FGF14, FGF2, FGF4, FGF7, FGF9, FGFR1, FGFR2, FGFR4, FGL1, FHOD3, FIS1, FIZ1, FKBP1A, FKBP1B, FLCN, FLNB, FLOT2, FLRT3, FLT1, FLT4, FMNL2, FMO1, FMR1, FN1, FNBP1L, FNTB, FOSB, FOXA1, FOXC1, FOXC2, FOXF1, FSCN3, FSHB, FSTL1, FUCA1, FXYD6, FYB1, FZD2, FZD4, FZD5, FZD9, G3BP1, GABARAPL2, GABPB2, GABRB1, GABRG1, GABRG3, GABRP, GALNT11, GAPDH, GAS1, GATA1, GATA2, GATA3, GATA6, GBF1, GCDH, GCLM, GCN1, GCNT2, GDF9, GDI1, GDNF, GEN1, GFER, GFRA2, GGA2, GGT5, GGTA1, GHR, GHRH, GHRL, GJB2, GLDC, GLI3, GLP1R, GLUL, GM2A, GNAI2, GNAI3, GNAT1, GNAZ, GNG4, GNG8, GNL3L, GNPAT, GOLGA8O, GP1BA, GPAT2, GPAT3, GPC2, GPR137B, GPR150, GPR15LG, GPR31, GPR65, GPR88, GPT, GRAP2, GRB2, GREM1, GRHL1, GRIA1, GRIK4, GRIN2B, GRIP1, GRM5, GSC, GSK3A, GSK3B, GSPT2, GSTO1, GSTZ1, GSX2, GTF2B, GTF2F1, GTF2H2, GTF2H2C_2, GTF2H3, GTPBP4, GUCA1C, GUCY2F, GUK1, H2AC14, H2AC16, H2AC18, H2AC25, H2AC8, H2AJ, H2AL3, H2BC17, H2BC21, H2BC26, H2BC3, H2BC7, H2BC8, H3-3A, H3-3B, H3C1, H3C11, H3C12, H3C7, H4C1, H4C2, H4C3, H4C5, H4C6, H4C8, HACD2, HADH, HAND2, HAT1, HAUS4, HAUS5, HBD, HBEGF, HCN1, HCN3, HDAC2, HDC, HDHD5, HECTD1, HES1, HES5, HESX1, HEYL, HFE, HIBADH, HIC1, HIF1A, HIGD2A, HIPK2, HIRIP3, HLA-B, HLA-DMB, HLA-DOA, HLA-DQB2, HLA-DRA, HMGB1, HMGB2, HNRNPU, HOMER2, HOOK1, HORMAD1, HOXB8, HOXD13, HP, HP1BP3, HPN, HPS4, HPSE2, HRAS, HRC, HRH3, HRNR, HS3ST3B1, HSD11B2, HSD17B14, HSD17B7, HSD3B1, HSP90B1, HSPA1A, HSPA1L, HSPA6, HSPA8, HSPB6, HSPD1, HTR2A, HTRA2, HTRA3, HUS1B, HYAL3, IAPP, IDH3A, IDI2, IDO2, IDS, IFIH1, IFITM5, IFNA13, IFNA2, IFNE, IFNL1, IFT57, IGF1R, IGF2, IHH, IL10, IL10RB, IL11RA, IL12A, IL15, IL18, IL1A, IL1R2, IL2, IL20RA, IL21, IL34, IL37, IL4, IL6, IL7, IL7R, IL9, IMPA2, IMPG1, INCENP, INHBA, INHBB, INPP5B, INPP5D, INS, INTU, IQGAP1, IQGAP2, IQSEC2, IQSEC3, IRF5, IRS1, IRS2, ITGA2, ITGA3, ITGA7, ITGAM, ITGAV, ITGB1, ITGB1BP1, ITGB8, ITLN1, ITPKA, ITPKB, JAK2, JARID2, JCHAIN, JUN, JUP, KANK1, KAT2A, KAT2B, KAT6A, KCNA5, KCNAB1, KCNB2, KCNC2, KCNF1, KCNH2, KCNIP2, KCNJ16, KCNJ2, KCNJ5, KCNK1, KCNK13, KCNK3, KCNK7, KCNMB3, KCNQ1, KCNQ5, KCNS3, KDM5B, KDR, KIF12, KIF2A, KIF4A, KIF6, KITLG, KLF4, KLHL22, KLHL24, KLK8, KLKB1, KLRC2, KLRK1, KPNA2, KRT16, KRT26, KRT6A, KRT6B, LAMP1, LAMTOR1, LAPTM5, LARGE1, LATS1, LATS2, LAX1, LBP, LBR, LBX1, LCE2B, LCE3E, LCK, LCT, LDLR, LEF1, LEFTY1, LEO1, LEP, LEPROTL1, LGALS3, LGALS9, LGR4, LGR5, LGSN, LHCGR, LIF, LIG4, LILRB4, LIMCH1, LIMK1, LIMK2, LIPE, LMAN1L, LMNA, LMO1, LMOD1, LNPK, LOC102723407, LOC102724971, LOX, LPAR1, LRG1, LRRC10, LRRC52, LRRC55, LRRC8D, LRRK2, LTBP4, LYN, LYZL6, LZTS1, LZTS2, MAD2L1, MAEL, MAFB, MAFF, MAGI2, MAK, MALRD1, MALSU1, MAML1, MAOA, MAOB, MAP1A, MAP1LC3B, MAP2, MAP2K1, MAP2K2, MAP2K4, MAP2K7, MAP3K14, MAP3K2, MAP3K20, MAP3K4, MAP3K6, MAP4, MAP4K4, MAP6D1, MAPK1, MAPK14, MAPK3, MAPK8, MAPK8IP1, MAPRE1, MARK3, MASP1, MASP2, MATN2, MBIP, MBOAT1, MBOAT7, MBTPS1, MC1R, MCCC1, MCF2, MCM6, MCOLN2, MDH1, MDK, MECP2, MED1, MED12, MED23, MED8, MEF2C, MEFV, MEN1, MESP1, METTL21C, METTL3, MFF, MFSD2A, MGAT1, MGAT5B, MICA, MICOS13, MID1IP1, MIEF2, MIER1, MIMS2, MINDY2, MISP, MKKS, MLH1, MLIP, MLLT3, MLXIPL, MMAB, MMP12, MMP15, MMP8, MMUT, MNAT1, MORC3, MOV10, MREG, MROH2B, MRPL1, MRPL34, MRPL41, MRPL53, MRPL55, MRPS35, MSN, MSRB1, MSRB2, MSX1, MT-ATP6, MT-CO3, MT-ND5, MTA1, MTARC1, MTIF3, MTMR4, MTSS1, MTSS2, MTX3, MUC15, MUL1, MVK, MYADM, MYD88, MYH10, MYH6, MYH9, MYL12A, MYLIP, MYLK3, MYO15A, MYO1C, MYO1E, MYO5A, MYO9B, NAIP, NANOG, NANOS1, NAPA, NASP, NCAM1, NCBP1, NCK2, NCKAP1L, NCOA3, NCOA6, NDC80, NDE1, NDEL1, NDFIP2, NDUFA12, NDUFA5, NDUFA8, NDUFA9, NDUFB5, NDUFS1, NDUFS4, NDUFV2, NDUFV3, NEB, NEDD9, NEK6, NEO1, NEU3, NEUROG1, NFAT5, NFKBIA, NFKBIB, NFKBID, NFRKB, NFYA, NFYB, NHLRC1, NHP2, NKX2-5, NLGN1, NLGN4X, NLRP1, NLRP6, NLRP9, NME8, NOCT, NOD2, NOL8, NOP53, NOS3, NOTCH1, NOTCH2, NPHP1, NPHS1, NPNT, NPPA, NPY5R, NR1D1, NR1H2, NR1H3, NR4A3, NRBF2, NRCAM, NRDC, NRP1, NRP2, NRTN, NSFL1C, NT5C3B, NTRK3, NTS, NTSR1, NUDT16, NUDT18, NUP153, NUP37, NUP43, NUP50, NUP54, NUP58, NUP62, NUPR1, NXF2, OAS3, OCEL1, OCRL, ODC1, ODF2, OGT, OPALIN, OR10H4, OR10J5, OR10W1, OR1L6, OR2T34, OR4C11, OR4X2, OR52I2, OR52J3, OR5D14, OR5D18, OR5T3, OR8G5, OR8H1, OR9K2, ORC2, ORC5, OSTM1, OTOGL, OTUD5, OTULIN, OXSR1, OXTR, P2RX2, P2RX3, P2RY1, P3H1, PA2G4, PABIR1, PABPC1, PACRG, PAFAH1B1, PAK1, PAK4, PAN2, PANX1, PARK7, PARP1, PARP3, PARP6, PARPBP, PATZ1, PAX2, PAX3, PAX6, PCBD2, PCDHGA1, PCID2, PCM1, PCNA, PCSK9, PDCD7, PDE7B, PDGFA, PDGFD, PDGFRB, PDLIM2, PDPK1, PDS5A, PDZRN3, PELI1, PER2, PEX5, PFKM, PFN4, PHETA2, PHF20, PHF6, PHLDA1, PHLDA2, PI4K2A, PIAS1, PIGC, PIH1D1, PIK3CA, PIK3CB, PIK3CD, PIK3R1, PIK3R2, PILRA, PIN1, PINK1, PIP4P1, PIP5K1A, PISD, PIWIL2, PIWIL4, PKD2, PKHD1, PLA2G2D, PLA2G6, PLA2R1, PLAAT4, PLAC1, PLAT, PLCB1, PLCXD2, PLD1, PLD6, PLEKHB2, PLEKHG3, PLEKHG6, PLK1, PLK2, PLN, PLOD1, PLXNA1, PLXNB1, PLXNB3, PLXND1, PMF1, PMPCB, PNKP, PNMA2, PNPLA2, PNPLA3, PODXL, POLD3, POLDIP2, POLE2, POLN, POLR2A, POLR2I, POMC, POMK, PON2, PORCN, POU3F2, POU5F1, POU6F2, PPARA, PPARD, PPARG, PPARGC1A, PPARGC1B, PPIL2, PPIL4, PPM1A, PPP1CC, PPP1R10, PPP1R11, PPP1R13B, PPP1R35, PPP2CA, PPP2R3A, PPP3CB, PPP3R1, PPRC1, PRAM1, PRDM14, PRDM4, PRDX4, PRG3, PRKAA1, PRKAA2, PRKAG2, PRKAG3, PRKAR2B, PRKCB, PRKCG, PRKCH, PRKCZ, PRKN, PRMT6, PRPF19, PRPF4, PRR5, PRR7, PRSS2, PSD4, PSENEN, PSMA2, PSMB1, PSMB2, PSMB6, PSMB7, PSMB8, PSMB9, PSMC2, PSMC3, PSMD13, PSMD2, PSMD4, PSMD9, PTAFR, PTCH1, PTGDR2, PTGIR, PTGS2, PTK2B, PTK7, PTPN1, PTPN6, PTPRC, PTPRO, PTTG1, PUM2, PVALEF, PYCR2, PYDC5, PYY, QRICH1, RAB10, RAB11A, RAB3GAP1, RAB8A, RAB9B, RABEP1, RABGEF1, RAC1, RAD17, RAD21, RAD51, RAD51B, RALB, RAMP2, RANBP2, RANBP6, RARA, RARB, RASSF2, RBFOX2, RBM4, RBMX2, RC3H2, RCC1, RCVRN, RDX, RECQL5, RELA, RERE, REST, RET, RETN, REV1, RFFL, RFPL1, RGCC, RGS3, RHBDD3, RHBDF2, RHBDL3, RHOA, RHOBTB2, RHPN2, RIGI, RIN1, RINT1, RIOK3, RIPK1, RIPK2, RIPK3, RLBP1, RNASE4, RNASE9, RNASEH1, RNASEL, RND1, RNF13, RNF135, RNF168, RNF19B, RNF212, RNF213, RNF31, RNF44, ROBO2, ROCK1, ROCK2, ROMO1, RORA, RORC, RPH3A, RPL27, RPL27A, RPL38, RPL39, RPL3L, RPL7, RPLP2, RPS2, RPS23, RPS27L, RPS6, RPTOR, RRAGA, RRM1, RRP1B, RS1, RSAD2, RTN4IP1, RTP5, RUFY4, RUNDC3A, RUNX1, RUVBL1, RUVBL2, RYK, RYR1, RYR3, S100A6, S100A9, S1PR1, SAE1, SALL1, SCAMP1, SCARB2, SCCPDH, SCG5, SCGB1A1, SCIMP, SCN1A, SCN2B, SCN3B, SCP2, SDC1, SDC3, SDHA, SEL1L, SELENOT, SEM1, SEMA3G, SEMA4C, SEMA6A, SEMA7A, SEMG1, SEPTIN4, SEPTIN5, SEPTIN9, SERINC3, SERPINA12, SERPINE1, SERPINE2, SERPINF1, SETD2, SETMAR, SFRP1, SFRP2, SFRP5, SGIP1, SGK1, SGK3, SGSM2, SH2B1, SH2D1B, SH3RF1, SH3TC2, SHARPIN, SHCBP1, SHISA9, SHMT1, SHOX2, SHTN1, SIL1, SINHCAF, SIRT2, SIRT4, SIRT5, SIRT6, SIX1, SIX4, SKA2, SKI, SKIL, SLC11A1, SLC12A1, SLC12A2, SLC13A3, SLC13A5, SLC16A9, SLC17A5, SLC1A1, SLC1A5, SLC24A4, SLC24A5, SLC25A3, SLC25A32, SLC26A3, SLC26A6, SLC27A4, SLC28A2, SLC2A1, SLC2A10, SLC2A4, SLC30A1, SLC30A5, SLC30A6, SLC31A2, SLC32A1, SLC35B4, SLC36A2, SLC37A1, SLC38A3, SLC39A13, SLC43A1, SLC44A1, SLC44A3, SLC4A1, SLC4A4, SLC4A7, SLC52A3, SLC5A1, SLC66A1, SLC6A11, SLC6A17, SLC6A20, SLC7A11, SLC7A5, SLC8A2, SLC8A3, SLC9A2, SLC9A4, SLC9A8, SLC9B2, SLCO2B1, SLF2, SLFN11, SLFN12, SLITRK2, SMAD1, SMAD3, SMAD4, SMAD7, SMAP1, SMARCA1, SMARCD1, SMARCD2, SMARCE1, SMC5, SMO, SMPD3, SMPD4, SMURF2, SNAP23, SNF8, SNIP1, SNTB1, SNW1, SNX1, SNX9, SOCS5, SOD1, SOD2, SOHLH2, SORD, SORL1, SOX11, SOX12, SOX13, SOX30, SP1, SPAAR, SPACA3, SPACDR, SPAST, SPC24, SPHK1, SPHK2, SPOUT1, SPRED1, SQSTM1, SRCAP, SRD5A1, SREBF1, SRF, SRGN, SRI, SRSF4, SSBP1, SSH1, ST3GAL1, ST3GAL5, ST6GALNAC4, STAC3, STAP1, STARD9, STC1, STIL, STING1, STK10, STK11, STK3, STK38, STOM, STOX1, STOX2, STRAP, STS, STX4, STXBP1, SUCNR1, SULF2, SULT1A2, SULT2A1, SUMO1, SUMO3, SUZ12, SV2C, SVBP, SVIP, SYF2, SYK, SYNCRIP, SYT10, SYVN1, TAB3, TACC1, TADA2B, TAF1, TAF12, TAF1L, TAF6L, TAF8, TARBP1, TARDBP, TBC1D10C, TBC1D20, TBC1D22A, TBC1D30, TBL1Y, TBX10, TBX2, TCAP, TCF15, TCOF1, TCP1, TCP10L, TDG, TDRD6, TEAD2, TEDC2, TEKT2, TENM3, TERB2, TERF1, TERF2, TFAP2A, TFAP4, TFEC, TFIP11, TFRC, TG, TGFA, TGFB1, TGFB1I1, TGFB2, TGFB3, TGFBR2, THBS1, THBS4, THPO, TIAM1, TIAM2, TIFA, TIMM13, TINF2, TIPIN, TLR3, TLR4, TLR7, TLR8, TLR9, TMC2, TMEFF2, TMEM102, TMEM132E, TMEM37, TMEM39A, TMOD3, TNF, TNFAIP3, TNFAIP6, TNFRSF11A, TNFRSF13C, TNFRSF1A, TNFSF11, TNFSF12, TNFSF4, TNKS, TNNI3, TNNT1, TNRC6A, TOMM20, TOMM70, TOP2A, TOPBP1, TPCN1, TPI1, TRAF3IP2, TRAF6, TRAPPC2, TRAPPC2B, TREM2, TRIAP1, TRIM32, TRIM39, TRIM6, TRIM9, TRIP11, TRMO, TRMT9B, TRPC4, TRPC4AP, TRPV1, TRPV4, TSC1, TSKU, TSPYL1, TTBK1, TTC21B, TTC36, TTYH1, TUBA1A, TUBA1B, TUBA4B, TUBA8, TUBAL3, TUBB2A, TUBB3, TWIST1, TYMP, TYRO3, UBA52, UBC, UBE2C, UBE2D1, UBE2L6, UBE2V1, UBE3A, UBQLN2, UBR3, UEVLD, UGGT2, UGT1A1, UGT1A10, UGT1A3, UGT2A1, UGT8, UNC13A, UNC13C, UNC5C, UPB1, UPF1, UQCR11, UQCRH, USF1, USP18, USP20, USP26, USP3, USP31, USP4, USP43, USP47, VAMP2, VAMP3, VAMP8, VAPB, VCAM1, VCP, VDAC1, VEGFA, VGLL2, VPREB1, VPS13A, VPS33A, VPS45, VPS53, VSIG1, WBP2, WBP2NL, WDR5, WDR62, WDR76, WDR93, WHAMM, WNK1, WNT10A, WNT10B, WNT5A, WNT5B, WNT9B, WRNIP1, WWP1, WWP2, XCR1, XDH, XRCC3, YIPF7, YPEL5, YRDC, YTHDF3, YWHAE, ZBTB20, ZBTB49, ZBTB7A, ZC3H12A, ZC3H13, ZC3H18, ZDHHC2, ZDHHC21, ZDHHC6, ZHX2, ZIC2, ZMAT2, ZNF106, ZNF516, ZNF622, ZNF830, ZNRD2, ZP3, ZPBP2, ZWILCH

Column: mmc5.xlsx-h_all_v2022_1_Hs_symbols-Unnamed_99
Genes (1817): A1CF, AAAS, ABCB11, ABCC6, ABCD1, ABCF1, ABCG1, ABCG5, ABHD2, ABHD3, ABHD5, ABI3, ABITRAM, ABL1, ABLIM1, ABRAXAS2, ACACB, ACAD8, ACADM, ACD, ACE, ACER1, ACHE, ACLY, ACOD1, ACSL5, ACTB, ACTL7A, ACTN2, ACTN3, ADAM17, ADAM19, ADAM9, ADAMTS13, ADAMTS7, ADCY5, ADCY6, ADCY8, ADH1C, ADH6, ADM2, ADNP, ADORA2A, ADORA2B, ADRA1A, ADRA2A, ADRA2C, ADRB2, ADRM1, ADTRP, AFAP1L2, AGER, AGK, AGO4, AGRN, AGT, AGTPBP1, AHCYL1, AHI1, AICDA, AKAP5, AKAP6, AKR1C1, AKT1, AKT1S1, ALAD, ALB, ALDH1A2, ALDH1A3, ALDH1B1, ALDOA, ALG14, ALKBH1, ALOX15, AMER1, AMIGO3, AMN, ANAPC10, ANAPC2, ANGPT4, ANKRD17, ANTXR1, ANXA1, AP1G1, AP2A1, AP2A2, AP2B1, AP2M1, AP3B1, AP3D1, AP4S1, APC, APC2, APCS, APLP1, APOC1, APOE, APPL2, AQP1, ARAP1, ARC, AREG, ARF6, ARG1, ARHGAP35, ARHGAP44, ARHGEF11, ARHGEF15, ARHGEF2, ARID3A, ARIH1, ARL6, ARL6IP5, ARL8B, ARL9, ARMC12, ARPC1B, ARPC2, ARPC4, ASAH1, ASH2L, ATAD1, ATAD5, ATCAY, ATF3, ATG5, ATG9B, ATL3, ATP13A2, ATP1A2, ATP2A2, ATP2B1, ATP2B4, ATP2C2, ATP5F1A, ATP5MC2, ATP5ME, ATP5PF, ATP6V1D, ATP7A, ATP8A2, ATRN, AVP, AXL, B2M, B4GALT1, B4GALT2, BACE1, BAG5, BANF1, BANK1, BBS4, BCAM, BCAS3, BCL2, BCL3, BCL6, BCORL1, BECN1, BECN2, BEST4, BIN3, BLOC1S3, BLTP3B, BMF, BMI1, BMP2, BMP4, BMP7, BMPR1B, BOD1L1, BORCS5, BRCA1, BRCA2, BRD8, BTK, BTN2A1, BTRC, BUB1, C14orf39, C1QTNF12, C1RL, C2CD5, C3, C5AR1, CACNA1D, CACNG4, CALM1, CALM2, CALM3, CALML6, CALY, CAMK1, CAMK4, CAMKK2, CAPG, CAPN10, CARD9, CASP3, CASP7, CASP9, CASTOR1, CATSPER2, CATSPERZ, CAV1, CAV2, CAV3, CBFA2T3, CBL, CBLC, CBLN1, CBR4, CC2D1A, CC2D2A, CCAR2, CCDC146, CCDC3, CCDC85B, CCDC88A, CCDC88B, CCDC91, CCL11, CCL19, CCL23, CCL24, CCL25, CCL3L3, CCN2, CCN3, CCNA2, CCNB1, CCNP, CCNQ, CCNY, CCR4, CCR5, CCR6, CCR7, CCT6A, CCT8, CD151, CD1B, CD2, CD207, CD244, CD300A, CD36, CD38, CD3E, CD74, CD83, CDC25A, CDC25B, CDC27, CDC42, CDC73, CDCA5, CDK5, CDK5R1, CDK5RAP2, CDK7, CDKL3, CDKN1A, CEACAM1, CECR2, CEMIP, CENPC, CENPL, CENPQ, CENPS, CENPVL1, CEP97, CER1, CETN2, CFAP69, CFD, CFP, CHADL, CHCHD2, CHD8, CHGA, CHL1, CHMP2B, CHMP6, CHRM2, CHRM3, CHRM4, CHRM5, CHRNA5, CHRNA7, CHST7, CHUK, CIAPIN1, CIBAR1, CIDEA, CIRBP, CIT, CLASP1, CLASP2, CLCA1, CLCN3, CLCN4, CLDN1, CLEC4G, CLIC2, CLIC5, CLP1, CLSPN, CLTC, CLTRN, CLU, CMKLR1, CMTM7, CNIH2, CNR1, COL11A1, COL1A2, COL3A1, COL5A1, COL6A3, COL8A1, COL9A2, COPA, COPG2, CORO1C, COX14, COX18, COX20, COX4I1, COX5B, COX6A1, COX7A1, COXFA4L3, CPA5, CPB2, CPD, CPNE7, CPS1, CPSF4, CR1, CRB1, CREB1, CREB3L4, CREBL2, CREM, CRNN, CRTAM, CRY2, CSF1, CSF2RB, CSGALNACT1, CSK, CSNK1D, CSNK1E, CSNK1G2, CSRP3, CTCF, CTDNEP1, CTDP1, CTNNA2, CTSB, CTSD, CTTN, CUL3, CUL4B, CUL5, CX3CL1, CX3CR1, CXADR, CXCL11, CXCL12, CXCL17, CXCL8, CYB5A, CYFIP1, CYFIP2, CYLD, CYP11B1, CYP17A1, CYP19A1, CYP1A2, CYP24A1, CYP27B1, CYP2A7, CYP2C18, CYP2U1, CYP39A1, CYP4F11, CYP7B1, CYSLTR2, DAD1, DAG1, DAGLA, DAO, DAPK1, DBF4, DBN1, DBNL, DCC, DCDC2, DCLRE1C, DCP2, DCUN1D3, DCX, DDB2, DDHD1, DDHD2, DDI2, DDIT3, DDIT4, DDR2, DDX11, DDX21, DDX39B, DDX3X, DDX4, DDX51, DDX53, DDX56, DEF6, DEFA1B, DEFA4, DEFB124, DENND6A, DENND6B, DERL1, DERL2, DGKI, DHFR, DHPS, DHRS7, DHX30, DHX33, DHX36, DHX9, DIO3, DIP2B, DIS3L2, DISC1, DKK4, DLD, DLG1, DLG2, DLX5, DMAP1, DMGDH, DMP1, DMPK, DMRT2, DMTN, DNAH14, DNAJA3, DNAJB11, DNASE1L3, DNM1, DNM2, DNMT1, DNTTIP1, DOCK2, DOCK7, DOCK9, DOK1, DOLK, DPM3, DPYS, DPYSL5, DRAM2, DRD1, DRD2, DRD4, DRD5, DSTYK, DUSP19, DUSP6, DVL1, DVL3, DYNC2I1, DYNC2I2, DYRK1A, E2F1, EARS2, ECE1, ECM1, EDN1, EDN3, EEF1A2, EEF1E1, EFEMP1, EFNA1, EFNA4, EFNA5, EFNB3, EGFR, EHD3, EIF2AK2, EIF2AK3, EIF2AK4, EIF2B4, EIF4A1, EIF4E3, EIF4EBP1, EIF4ENIF1, EIF4G1, EIF4G2, EIF5, ELANE, ELAVL1, ELAVL4, ELF1, ELF3, ELOVL6, EMC1, EMD, EMILIN1, ENPP1, ENTPD2, ENY2, EOMES, EP300, EPG5, EPGN, EPHA2, EPHA4, EPHA5, EPHA8, EPHB2, EPHX1, EPO, EPOR, ERBB3, ERBB4, ERC1, ERO1A, ESR1, ESR2, ETFBKMT, ETFDH, ETV3, EVI5, EXOSC10, EXT1, EXTL1, EYA1, EYA3, F2, F8A3, FABP1, FABP2, FABP6, FADD, FADS1, FAM111B, FAM135A, FAM168B, FASLG, FASTKD5, FAT4, FBP1, FBXL12, FBXL6, FBXO5, FBXW11, FBXW7, FBXW8, FCGR2B, FCGR3A, FCHO1, FDFT1, FDX2, FER, FER1L5, FEZF1, FFAR4, FGB, FGF1, FGF10, FGF23, FGF3, FGF8, FGFR1, FGFR3, FGG, FGR, FH, FHIT, FHL1, FIS1, FKBP1A, FKBP1B, FLNA, FLOT2, FMR1, FN1, FOS, FOXA1, FOXA2, FOXB1, FOXC2, FOXD1, FOXF2, FOXO1, FOXO3, FOXO4, FOXP1, FPR2, FRZB, FSHR, FUCA2, FUS, FUT7, FUT8, FUZ, FXN, FXYD2, FYB1, FYN, FZD4, FZD5, FZD6, FZD7, FZR1, GAB2, GABARAPL1, GABRB2, GABRG2, GABRP, GABRR1, GADD45G, GALR1, GALR2, GAPDHS, GARIN5A, GATA1, GATA2, GATA3, GATA4, GATA5, GATA6, GCNT1, GDF10, GDI2, GEMIN7, GFI1, GFRA3, GFRAL, GGA2, GGT1, GH1, GHRL, GINS2, GINS4, GIPC1, GIT1, GJB4, GJC3, GJD4, GLE1, GLI3, GLP1R, GLRA3, GLUL, GMNN, GNA11, GNA14, GNAI3, GNAT2, GNB4, GNG2, GNL2, GOLGA8H, GP1BA, GP2, GPBAR1, GPER1, GPI, GPLD1, GPR143, GPR37L1, GPR68, GPR83, GPRIN1, GPX8, GRB2, GREM1, GRIA3, GRIK2, GRIK5, GRIN3B, GRK7, GRN, GSDMD, GSK3A, GSK3B, GSN, GSPT1, GTF2E1, GUCY1A2, GUCY2D, H2AB2, H2AC19, H2AC4, H2AC7, H2AC8, H2AZ2, H2BC1, H2BC12, H2BC13, H2BC15, H2BC17, H2BC3, H2BC5, H3-3B, H3C1, H3C10, H3C12, H3C13, H3C6, H3C7, H3C8, H4C1, H4C11, H4C15, H4C2, H4C3, H4C4, H4C5, H4C9, H6PD, HACD3, HAPLN2, HAPLN3, HARBI1, HAUS1, HAVCR2, HBE1, HCST, HDAC1, HDAC2, HDAC4, HDAC9, HECTD4, HELLS, HES5, HFE, HFM1, HGFAC, HHIP, HIF1A, HIP1, HLA-A, HLA-C, HLA-DMA, HLA-DOB, HLA-DQA1, HLA-DRB1, HLX, HM13, HMGA2, HMGB1, HMGB3, HMGCR, HMGN5, HOMER1, HP1BP3, HPN, HPSE, HRH2, HRK, HS3ST3A1, HS3ST3B1, HSD17B3, HSD3B2, HSP90AB1, HSPA1A, HSPA1B, HSPA8, HSPA9, HSPB1, HTATIP2, HTR2B, HTR2C, HTRA1, HTRA2, HTT, HUWE1, HYAL3, ICA1, ICAM1, IDE, IDH3B, IFI16, IFI6, IFNE, IFNG, IFNL1, IFT122, IFT25, IFT27, IFT54, IFT57, IFT70A, IGF2, IGFBP5, IHH, IKZF3, IL12A, IL12B, IL16, IL17F, IL17RA, IL18, IL19, IL1A, IL1B, IL1RAPL1, IL20RB, IL21, IL22RA2, IL24, IL4, IL4R, IL5, IL6R, ILDR2, ILK, IMMP1L, IMMP2L, ING2, INPP1, INPP5D, INPP5J, INPP5K, INPPL1, INS, INTS4, IQCF1, IQGAP2, IQGAP3, IRAK1, IRF4, IRF8, IRGM, IRS2, ISCU, ISL1, ITFG2, ITGA4, ITGA6, ITGA8, ITGAM, ITGAX, ITGB1BP1, ITGB2, ITGB3, ITGB5, ITGB7, ITIH1, ITLN1, ITPKB, ITPR1, ITPR2, JMJD1C, JMY, JUN, KANK1, KANK2, KANSL1, KAT2A, KATNA1, KCNA5, KCNA6, KCND2, KCNE1, KCNG1, KCNJ1, KCNJ6, KCNK1, KCNK12, KCNK6, KCNQ1, KCTD16, KDELR1, KDELR3, KDM6B, KEL, KHDC3L, KIF19, KIF25, KIF26B, KIF5B, KIFAP3, KIR2DS3, KLF4, KLF5, KLHDC3, KLHL10, KLHL22, KLHL25, KLHL40, KLK1, KLK5, KLRK1, KMT2C, KNSTRN, KPNA2, KRT7, KRT73, KRTAP12-2, LALBA, LAMA2, LAMB2, LAMP1, LAMP2, LAMTOR1, LAPTM4B, LARP1B, LARP7, LCE1A, LCK, LDB3, LDLRAD4, LEF1, LEFTY2, LEO1, LFNG, LGALS13, LGALS3, LGALS9, LGALS9B, LGR4, LGR5, LHB, LHX3, LIF, LILRB4, LIMA1, LIMK1, LINGO4, LMAN1, LMF1, LMTK2, LPA, LPO, LRG1, LRGUK, LRIF1, LRP1, LRP2, LRRC26, LRRC4, LSM3, LSM5, LSM7, LTA4H, LYPD1, LYVE1, MAEL, MAGEF1, MAK, MALT1, MAOB, MAP10, MAP1A, MAP1B, MAP1LC3B, MAP2, MAP2K2, MAP2K3, MAP2K7, MAP3K20, MAP3K5, MAP3K7, MAP3K8, MAPK11, MAPK12, MAPK14, MAPK3, MAPK8, MAPKAPK2, MAPRE1, MAPT, MARK3, MASP2, MAST2, MATN1, MAVS, MBIP, MBP, MC2R, MC3R, MCAT, MCHR1, MCM7, MDH2, MDM2, MDP1, MECP2, MED12, MED17, MEF2D, MEGF10, MET, METTL1, METTL15, METTL16, METTL18, MFN2, MFSD2A, MFSD2B, MGAT4C, MIA3, MICAL1, MICALL2, MIEN1, MITD1, MMP12, MMP13, MMP14, MMP16, MMP24, MMRN1, MOGAT2, MORF4L2, MOS, MOV10, MPHOSPH8, MPP1, MPP2, MPPE1, MRE11, MRGPRX2, MRM3, MRPL32, MRPL40, MRPL54, MRPS2, MSTN, MSX1, MSX2, MT-ATP8, MT-ND6, MT3, MTA1, MTAP, MTMR8, MTREX, MUC1, MUC17, MUC7, MVB12A, MYC, MYH14, MYH15, MYH7, MYLK2, MYO18B, MYO5B, MYOF, MYSM1, NAA80, NACC2, NANOGP8, NANOS1, NANOS2, NANOS3, NAPA, NAXE, NCAM1, NCDN, NCKAP1, NCOA1, NCSTN, NDEL1, NDUFA10, NDUFA6, NDUFA9, NDUFAF2, NDUFB6, NDUFS2, NDUFS5, NDUFS7, NECAP2, NECTIN2, NEDD4, NEFH, NEK6, NF1, NF2, NFAM1, NFATC1, NFATC4, NFE2L2, NFKB1, NFKBIA, NFKBID, NFKBIE, NFYC, NGF, NGFR, NHLRC1, NHLRC3, NID2, NIPBL, NIPSNAP1, NIPSNAP2, NISCH, NIT2, NKD1, NKD2, NKIRAS1, NKX2-5, NKX6-2, NLGN3, NLRP4, NME7, NMT1, NOCT, NODAL, NOG, NOS1, NOTCH2, NOX1, NPAS4, NPC1, NPEPPS, NPFF, NPHP4, NPM1, NPPC, NPRL3, NPSR1, NPTX1, NR2E1, NR4A3, NRAS, NRP1, NRP2, NSFL1C, NSG1, NSMCE1, NSMCE2, NSRP1, NTF3, NTRK1, NTRK2, NTSR1, NUCKS1, NUDC, NUMA1, NUMB, NUP133, NUP205, NUP43, NUP58, NUP85, OAS2, OBSCN, OBSL1, OCSTAMP, OGG1, ONECUT2, OPHN1, OPRM1, OR10G8, OR10J5, OR10K1, OR11H7, OR1A2, OR2T10, OR4B1, OR4L1, OR4S2, OR51E1, OR51L1, OR5AS1, OR5L1, OR8K3, ORC3, ORC4, OSBPL8, OTUB1, OVCH2, OXTR, P2RX1, P2RX4, P2RY4, P2RY6, P4HA1, PABPC1, PAF1, PAFAH1B1, PAK3, PAK6, PALB2, PALS1, PAM16, PAN3, PARD6G, PARK7, PARP16, PAX8, PAXIP1, PBK, PCDHB15, PCK1, PCM1, PCOLCE2, PCSK9, PDE5A, PDGFB, PDGFC, PDZK1, PECR, PELI1, PER2, PEX14, PF4, PFKFB1, PFKFB3, PFKM, PFKP, PFN1, PHB2, PIAS2, PID1, PIGF, PIGL, PIGM, PIGN, PIGP, PIK3C3, PIK3CD, PIK3CG, PIK3R1, PIK3R3, PIM2, PIM3, PIN4, PINK1, PIP4P2, PIP5K1B, PITX1, PITX3, PIWIL2, PKD1, PKD2, PKDCC, PKHD1, PKIB, PKIG, PKP3, PLA2G10, PLA2G2D, PLA2G4F, PLAAT1, PLAAT2, PLAAT3, PLAU, PLCL2, PLGLB2, PLK1, PLK2, PLK3, PLK5, PLN, PLOD2, PLP1, PLPP6, PLSCR1, PLSCR3, PLXNB3, PM20D1, PMAIP1, PML, PMVK, POLDIP2, POLE, POLQ, POLR1H, POM121, PON3, POU2F3, POU3F3, POU4F1, POU4F2, PPARA, PPARD, PPARG, PPARGC1A, PPFIA1, PPIL6, PPP1R10, PPP1R15B, PPP1R8, PPP2CA, PPP3CA, PPP3CC, PPT1, PQBP1, PRDM5, PRICKLE1, PRKAG1, PRKAG3, PRKCA, PRKCB, PRKCE, PRKD3, PRKN, PRL, PRMT6, PRNP, PROX1, PRPH2, PRRT1, PSEN1, PSMA5, PSMA8, PSMB11, PSMB4, PSMB7, PSMB9, PSMC3IP, PSMC6, PSMD6, PSMD8, PSMF1, PSMG2, PTEN, PTGER3, PTGES, PTGES2, PTGS2, PTK2, PTK2B, PTN, PTPA, PTPN18, PTPN22, PTPN3, PTPRC, PTPRD, PTPRQ, PTPRS, PTRH2, PUS10, PXN, PYCARD, RAB11B, RAB13, RAB23, RAB26, RAB30, RAB3C, RAB3GAP1, RABEPK, RABL2B, RAC1, RAC2, RAC3, RAD51D, RAET1G, RAF1, RAG2, RANGRF, RAP1A, RAPGEF2, RARA, RASGRP3, RB1, RBM23, RBM5, RBP3, RBPJ, RBPJL, RCAN1, RDH14, RECQL, REL, REST, RFC5, RFLNB, RFX3, RHBG, RHOA, RHOQ, RHOU, RIGI, RIMBP3B, RIPK1, RIPPLY2, RMC1, RMI1, RNASE6, RNF144B, RNF166, RNF168, RNF19A, RNF207, RNF7, RNFT2, ROBO1, ROCK2, ROPN1B, ROR2, RPE65, RPL11, RPL14, RPL28, RPL30, RPL39, RPL4, RPL41, RPL7A, RPLP1, RPN2, RPS15A, RPS19, RPS23, RPS26, RPS27, RPS3, RPS6, RPS6KA3, RPS6KA5, RPTOR, RRAGA, RRAS, RRN3, RRP7A, RTL10, RTN4RL1, RUFY3, RUNX3, RUVBL1, RYK, RYR1, RYR2, S100A10, S100A12, S100A16, SAG, SALL1, SASH3, SAV1, SAXO6, SCAMP5, SCARA3, SCG5, SCN1B, SCN4B, SCNN1A, SDHB, SDSL, SEC14L2, SEMA3D, SEMG2, SEPTIN4, SERP1, SERPINH1, SETD9, SEZ6, SF3B6, SFR1, SFRP2, SGCD, SGTA, SH2D1A, SH3GLB1, SH3PXD2B, SH3RF2, SHANK2, SHC1, SHH, SHMT2, SIGLEC15, SIN3A, SIPA1L1, SIRPB1, SIRT1, SIRT2, SIRT4, SIRT6, SIX1, SIX3, SKI, SLBP, SLC10A3, SLC10A6, SLC12A2, SLC12A5, SLC13A1, SLC17A5, SLC1A1, SLC1A2, SLC1A6, SLC22A16, SLC23A1, SLC24A5, SLC25A10, SLC25A12, SLC25A24, SLC25A36, SLC25A38, SLC26A6, SLC28A1, SLC29A4, SLC2A1, SLC2A13, SLC30A2, SLC35D1, SLC36A1, SLC39A14, SLC45A3, SLC4A5, SLC4A8, SLC5A1, SLC5A2, SLC5A6, SLC6A1, SLC6A14, SLC6A3, SLC6A5, SLC7A13, SLC8A1, SLC9A3, SLC9C2, SLC9D1, SLIT2, SLITRK1, SMAD5, SMAD7, SMARCD3, SMARCE1, SMC2, SMC3, SMC5, SMCHD1, SMCP, SNCAIP, SNF8, SNRNP200, SNRNP48, SNRPA1, SNW1, SNX30, SNX4, SNX6, SNX7, SOCS4, SOD1, SOFU1, SOX13, SOX17, SOX30, SOX4, SP1, SP5, SP7, SPEF1, SPEM1, SPHK1, SPI1, SPINT1, SPIRE2, SPN, SPR, SPRTN, SPTA1, SPTBN1, SPTBN5, SPX, SQSTM1, SRC, SRCAP, SREBF1, SREBF2, SRGAP2, SRI, SRSF6, SSBP1, ST3GAL2, ST3GAL4, ST3GAL5, ST6GAL1, ST8SIA2, ST8SIA4, STAC3, STAMBP, STARD9, STAT5A, STAT5B, STMN1, STMN4, STOML2, STON1, STRC, STX19, STX1A, STX1B, STXBP3, STXBP5, STYXL1, SUGT1, SULT1A1, SULT1A3, SULT1B1, SUMO3, SWAP70, SWI5, SYDE1, SYK, SYNE2, SYNE3, SYNE4, SYT10, SYT11, SYT7, TACC3, TAF1, TAF10, TAF13, TAF8, TARS1, TASOR, TBC1D16, TBC1D32, TBCE, TBX3, TBXA2R, TBXT, TCERG1, TCF7L1, TCF7L2, TDO2, TEAD2, TEK, TENT4B, TENT5B, TERF1, TERF2, TERT, TEX22, TFDP1, TGFB1, TGFB2, TGFBR1, TH, THBS1, THBS2, THPO, TIAL1, TICAM2, TIGAR, TIGIT, TIMELESS, TIMM10, TIMM9, TIRAP, TLR2, TLR3, TLR4, TLR9, TM7SF3, TMED2, TMEM100, TMEM179B, TMEM37, TMEM98, TMF1, TMIGD2, TMPRSS11F, TMPRSS15, TMPRSS4, TMSB4X, TNF, TNFAIP3, TNFRSF1A, TNFSF13B, TNKS, TOGARAM1, TOLLIP, TOMM70, TOP2B, TP53, TP53INP1, TRAF2, TRAF3, TRAF3IP2, TRAPPC10, TRAPPC11, TRAPPC5, TRIM15, TRIM27, TRIM43, TRIM58, TRIM6, TRIM67, TRIP13, TRMT10C, TRMT11, TRMT6, TRPC3, TRPC5, TRPM1, TRPM4, TRPM6, TRPV1, TRPV4, TRRAP, TSC1, TSPO2, TSPY9, TTC7B, TTI2, TTLL9, TTN, TUBA1C, TUBA3E, TUBA4B, TUBB2B, TUBB3, TUBB4B, TUBB6, TUBGCP2, TWF1, TYRO3, UBA2, UBA52, UBD, UBE2C, UBE2D1, UBE2D3, UBE2I, UBE2J1, UBE2V1, UBE2V2, UBOX5, UBQLN2, UBR5, UCN, UGT1A5, UGT1A8, UHRF1, ULK1, ULK4, UMOD, UMPS, UNC13A, UNC13D, UQCRHL, USH1G, USP1, USP13, USP2, USP35, USP44, USP6NL, USP7, USP9X, UTP25, VAC14, VAMP5, VAMP7, VAPA, VAV1, VAX1, VDAC1, VEGFA, VIM, VMP1, VPS13B, VPS26B, VPS33B, VPS41, VWA2, WASHC5, WDFY2, WDR43, WDR81, WEE2, WFDC10A, WFS1, WIPI1, WNK3, WNK4, WNT10B, WNT3, WNT3A, WNT5A, WRN, WSB1, WT1, XBP1, XCL1, XIAP, XKR5, XKR8, XPO1, YEATS4, YES1, YTHDC1, YWHAH, ZBTB1, ZBTB7A, ZC3H12A, ZCWPW1, ZDHHC1, ZDHHC23, ZKSCAN3, ZNF207, ZNF354B, ZNF366, ZNF580, ZNFX1, ZNRF1, ZW10, ZWINT
